Paper: PMC9547805 (part 2 of 7)
Source: Rummagene, which extracts columns of genes from supplementary tables. Genes are given as human symbols even where the study used another organism, and not in the table's order.

Column: 401_2022_2497_MOESM6_ESM.xlsx-L4_GABRG1_EN-Unnamed_0
Caption: Suppl. Table 5 Enrichment of region-specific GO terms in control astrocytes (XLSX 596 KB)
Genes (299): RPL31, CSMD3, RPL35A, WBP2, SLC22A17, GAPDH, MAGI2, TMEM14A, EIF4G2, GRINA, BRK1, APLP1, RPLP0, SELENOW, UQCR10, ZNF385B, DNAJB6, TUBB4B, VWC2L, RPL30, RAB3A, ACTG1, ATP5PF, RPS18, RPS20, NDUFA1, CTNNA2, SCG5, OAT, TPI1, RPL32, RPL36, RPL14, PTCHD4, PEA15, CALM1, PKM, RPS23, TCEAL4, COX6B1, NUDC, HPCA, TUBA1A, ATP6V1F, FHIT, TAGLN3, RPL11, NDUFS5, AP2M1, RPS19, RPS14, RPL4, RIMS2, LYPD6B, COX5B, RPS6, PLCB1, ERH, EIF4A2, LDHB, ELOB, MAP1B, ENO2, CAMLG, DYNLL1, SEC62, RPL37A, RPL3, RAN, CA11, ATP5F1B, RPL27, SLIRP, RPL21, RPS25, COX4I1, STMN2, GNG3, CAMKV, RPLP2, FAIM2, SERINC1, PFDN5, DSTN, CHCHD2, MAMDC2, UBB, MDGA2, RPL28, PSAP, FMNL2, RPL10, TUBB, CALM3, KANSL1, NACA, PEBP1, CDC37, COXFA4, RPL41, RPS15, RPS27A, SEPTIN7, UNC5D, ELOC, MDH1, HSP90B1, ATP5F1E, RPSA, NDRG4, RPS13, RALYL, APOO, CDH10, RPL38, VDAC1, ENO1, CCSER1, CIRBP, DYNLRB1, MT-ND5, FMN1, B4GAT1, NUCLEOLIN, SRP14, H2AZ1, FBN1, NDUFB2, BCL2, ITM2C, HSP90AB1, RPS12, TMSB10, GPX4, TUBA4A, FSTL4, HSPA8, EEF1A1, TENM2, ATP5MC3, NDUFB9, PDIA6, MORF4L2, MRFAP1, BEX4, NEGR1, RPS8, TUBB4A, RPL27A, HS3ST5, BTF3, STMN4, EIF1, TMSB4X, RPL7, SCG3, KCNQ5, DDX5, RACK1, BEX1, RPL19, RAB11A, CACYBP, BEX2, STMN1, FAU, DDX24, ATP5IF1, RPL8, UCHL1, UQCRB, LRRC37A3, SEZ6L2, AGBL4, SUB1, ARF1, CDH12, SLC35F1, BAIAP2L1, TUBB2A, USP11, FGF12, PPIA, POU6F2, ENC1, EDF1, PARK7, OOEP, MAP2K1, RPS27, RPL6, RPLP1, TOM1L1, RPL23, PLEKHA7, TOMM7, COX7C, SON, NRG1, GAS7, DCC, ARL17B, KLC1, ATP6V0B, MAP1A, GABARAPL2, SYNC, DPP6, BEX3, PEG10, YWHAH, CLU, PINK1, RPS9, PRKAR1A, RPL10A, SEPTIN3, CCNG2, ARPP19, RPL35, YWHAE, HINT1, FTL, RPL7A, ATP6V0D1, TPT1, RGS4, LRRC37A2, RPS4X, PDE7B, APLP2, TMA7, UBA52, SAP18, RPS3, RPL23A, ATP5MJ, ATP6V1D, CKB, GMDS, COX7A2, RPS7, ATP5MC2, YWHAB, RPL37, OPCML, SOD1, RIMS1, RPL18, BACH2, CSMD1, MORF4L1, BCL11A, FKBP8, RPL34, FRMPD4, RPS11, TSPYL1, RPL15, EIF4H, PSMA7, REEP5, ATP6V1G1, NLRP1, LDHA, EIF1B, RPS16, PFDN2, RPL29, ATXN7L3B, PGM2L1, INPP4B, PRDX5, RPS28, PRDX1, PTMA, PNMA8A, CFL1, RPS24, UQCRH, CNTNAP2, RPL13A, FGF14, COX6C, ACTB, PCMT1, ATP6V1E1, EID1, HSP90AA1, NELL1, TXNRD1, IDS, SET, SLC30A3, CYCS, ATP5MK, H3-3B, SLC44A5, MEF2D

Column: 401_2022_2497_MOESM6_ESM.xlsx-L4_LRRK1_EN-Unnamed_0
Caption: Suppl. Table 5 Enrichment of region-specific GO terms in control astrocytes (XLSX 596 KB)
Genes (638): NBL1, PRNP, KLHDC3, FAAH2, BEX3, HSP90AB1, ADGRB3, ZBTB18, RPL3, CCSER1, CHGB, SPRYD3, COX7B, DOCK3, FMN1, SEC62, ATP6V0D1, RPL23, SYT4, FCHO2, TM2D3, PGAM1, RPL36, RPL35, NDUFS2, LDHA, SLC47A1, GUK1, ZEB1, WARS1, COL26A1, PHF24, RPS20, DYNLL2, CAPS2, UBL5, MAP1B, ARPC5, ISCU, WBP11, MYL12B, COX6B1, MTCH1, UQCRQ, TXN, RPLP2, OSBPL6, SYN1, TCF12, SLC9A6, PSMB1, RORA, CHCHD2, FTH1, CALM1, AP2M1, ITM2C, LMBR1, UQCRB, UQCR10, RPSA, HSP90B1, XKR6, CALM3, TUBA1B, CCT7, CADM3, NACA, CDK8, PDCD5, TUBB4B, RPL29, PNCK, TIMP2, RPS15, GRM8, TCEAL5, CD24, KANSL1, IDS, NDRG4, HECW1, ATP6V1G1, NSD1, LGALS1, RPL10, RPL31, RPL15, TOX4, GDI1, ATP6AP2, KCNJ9, PTPN9, ARPP19, COX4I1, NDFIP1, RPL7L1, ATP5MG, RPL41, RAC1, PFDN5, CHRM3, TPRG1L, SSU72, SET, CLU, ST6GALNAC3, RPL11, WSB2, POMP, DDX5, TMA7, ATP5F1E, ATXN1, AP3M2, GPR158, LDHB, SLIRP, RPL34, PMEPA1, CALR, ATP5ME, BDP1, UQCRH, NDUFA3, GABARAPL1, BEX4, BTF3, COX6C, PNMA2, TERF2IP, H3-3B, RRAGA, UCHL1, CTSB, SYT11, IFIT1, ATP6V1E1, H2AZ1, VTI1A, CYCS, BEX5, NDUFA1, FER, GPR22, RPL19, MT-ND1, CCT6A, RPS24, NEFM, TUBB4A, CCK, PDE10A, APOO, EPHB6, R3HDM2, ABCA9, TMEM132A, NDUFB7, DOC2A, S100A6, NECAP1, UBC, ARL17B, TPI1, DENND6A, NRG1, OTUB1, SARAF, PCDH9, LRRTM3, COX5B, SEMA3E, STARD13, OLFM1, MT-ND4L, PCP4, B3GALT2, CA11, STMN2, ARLN, DLC1, RPL13A, CLPTM1, SEC16B, DSTN, BCAP31, SKP1, SYNC, DHCR24, PHYHIP, SLC30A3, COX7C, SNCB, HSPA5, EIF4H, DRC2, FYRD1, RPS17, PFDN2, TUBB2A, TOLLIP, PRKD1, ZNF83, BAIAP2L1, SH3BGRL3, ACTG1, RPL21, NAV3, SOD1, KLC1, MAGI1, SNRPN, OSBP2, RSL24D1, RPL32, PPP2R1A, VWC2, RPL28, RFK, RGS6, AP1S1, TSPYL1, TMEM14A, FUT8, FKBP2, YWHAZ, BBLN, YWHAH, DPP10, PTPRN, ARHGDIA, DDX24, PEG10, TMEM59L, YWHAB, ZMAT2, VDAC1, ASTN2, RIMS1, APBB1, NCDN, ARF1, PDE4D, SEPTIN3, KCNB2, RPS19, SCN3B, PTPRT, NDUFB11, RPL27, UBQLN2, HCN1, CAMK2N1, UBE2V2, LAMTOR5, LY6E, PRDX5, NRGN, LRFN5, RGS4, MARCKS, DYNLRB1, PSMA4, PRH1, YJU2, ABCA10, TTC9B, COX7A2, AZIN1, STMN4, GRM7, NSF, CREG2, TMEM117, CLIP3, RPL23A, LRPAP1, HSPD1, RPL30, TOMM20, BEX2, CAMKV, DTNA, CDC42, SLC25A6, LRRC37A3, EVI5, FOXP2, TOMM7, USP5, MT-CO2, RPL36AL, RPS27A, NNAT, MDGA2, TRIM23, PTPN20, MT-CO3, PINK1, RPS14, CBX6, TOM1L1, DNAJB2, ACTR1A, PLEKHB2, LRP1B, TBC1D5, C1orf115, ATP6AP1, PIN1, NR2F1, RPL6, SPOCK2, CAMLG, STMN1, ATP1A1, KHDRBS3, ATP6V0B, RPS15A, PPIA, RPS7, KCNIP4, SAP18, NDUFS5, SCOC, RUNDC3A, ASAH1, ATXN7L3B, DRAP1, ATP5IF1, MDH1, ARHGDIG, PPDPF, RAB11A, THY1, TNRC6A, HIVEP2, SYP, RPS4X, EIF1, PTS, RPS9, EIF4A2, TRPM3, NFKB1, NDUFB9, PFDN1, PRDX1, TPT1, ATP5MJ, AP2S1, CYP46A1, RPS25, NDUFB6, COMMD6, DNAJB1, FAIM2, ANKRD36, RPS28, SAMD12, BEX1, EID1, GAREM1, UBA52, NDUFV1, SV2A, DKK2, RPS27, RPL7, PGM2L1, SLC25A4, MT-ND4, GABARAPL2, MMD, PLD3, RAB6B, ZBED11, REEP5, RABAC1, TMSB4X, PSMB5, MT-ND5, CCND3, SEZ6L2, HSPA13, RTL8C, TNIK, THRA, ATP6V1C1, NIPAL2, PSMA7, NFE2L1, ACVR2B, KBTBD6, EIF1B, FKBP8, RPS3, RPLP0, CKB, NPTXR, HCFC1R1, RPL37A, CFL1, YWHAE, GPX4, PDE1C, FGF14, CISD1, ENC1, RPS11, MLF2, RPS13, DHFR, PFDN4, DMTN, RPL10A, MED13L, RBX1, RPL24, RPL35A, KHDRBS2, COXFA4, YWHAG, TJP1, IGSF8, USP11, EPHA3, HYOU1, FSTL4, GMFB, PDE4B, MAGI2, CX3CL1, RGS7, RPL14, ENO2, TSPAN7, DIP2B, APOD, ID2, HINT1, PSD3, HNRNPH2, PSMC3, B4GAT1, CYRIB, RPS5, CD81, ATP5MC1, BRK1, UBA1, C14orf132, ELOB, PSAP, C5orf24, ATP5MK, APLP1, KCNQ5, RPS12, CAPNS1, RPL27A, ATP5PD, PLEKHA7, ATP6V1B2, NDUFB2, SNCG, PNMA1, FILIP1L, GUCY1B1, ESRRG, LDB2, GABRG3, LHFPL6, VDAC3, TAGLN3, ATP5MC3, CROCC, CMAS, ATP5MC2, OAZ2, GAPDH, ATP5F1B, CNTN4, KCND2, DCC, RALYL, SELENOW, ATP5PF, ANKRD36C, PCDH7, VSNL1, NAPB, NDUFA12, PKM, NDUFB4, TMSB10, FHIT, ATP6V1F, BSN, PTMA, RETREG2, SLC22A17, SCG3, HPCA, MORF4L2, MLLT11, TCEAL7, GRINA, RPS6, MRFAP1, CRLF1, ACTB, SLC17A7, C2CD5, MED10, MORF4L1, RPS8, SCAI, RPL38, SUB1, RPL4, KIF1A, EPB41L3, MECOM, EFHD2, PARK7, COX7A2L, WBP2, SYT17, ANK2, ATP8B1, SNRPD2, MGST3, CADM2, NUDC, PNMA8A, TXNRD1, RACK1, RPL18, PJA2, NAP1L2, SLC2A3, FAU, CEND1, BSG, FNDC3B, DNAJA1, CUTA, MT-ND2, SYT13, RPL8, PEA15, MT3, TUBA1A, BCL2, TRMT112, NDUFC1, SERINC1, SH3BGRL, CIRBP, RHBDD2, KCNK2, RPS23, MT-CYB, DHRSX, GHITM, TCEAL2, NDUFB1, ENO1, UHMK1, RPL7A, MYL6, TUBB, SRP14, MAPK8IP2, SNU13, ATP6V1D, RPS18, ZNF385B, THRB, ASAP2, NSG2, NEBL, RAN, EEF1A1, PGAP4, SPCS1, COX7A1, OLFM3, RPL5, NALF1, PTPN12, EDF1, PGRMC1, RPLP1, NLRP1, TCEAL4, CACNA2D3, SRSF7, RPS16, ATP1B1, UBB, FRMPD4, PRSS23, CDC37, TUBA4A, GPR162, DSCAM, GNG3, COPS9, GOT1, PEBP1, PHACTR2, STMN3, PTGR1, ATP6V0E2, DYNLL1, SUMO3, RPL37, OOEP, CNTNAP2, TMEM9, RTN4, TDO2, CDK14, HSP90AA1, HNRNPK, COPS6, SCG5, TUFM, MAP1A, NHS, RAB3A, CHD1, PSMD8, FTL, NAPA

Column: 401_2022_2497_MOESM6_ESM.xlsx-L4_MME_EN-Unnamed_0
Caption: Suppl. Table 5 Enrichment of region-specific GO terms in control astrocytes (XLSX 596 KB)
Genes (226): IDS, SYN1, BSG, COXFA4, RPL6, EIF1, PKM, APOO, RPL13A, WBP2, NAPB, ATP5IF1, ATP6V1E1, ENO2, NEGR1, HSP90B1, ACTG1, PEA15, ADGRB3, SPTAN1, ACTB, RAC1, PGAM1, TUBB, RPS15, ARF1, ATP5F1B, MDH1, OCIAD1, KCND2, EFNA5, GAPDH, CLU, USP11, RPL14, CKB, SOX5, RPL31, TIMP2, SLC22A17, FGF14, TMSB4X, CFL1, HSP90AA1, DYNLRB1, KANSL1, PNMA2, RPL28, ZNF385B, SCG2, RPS14, FSTL4, POU6F2, SULT4A1, PSAP, MT-CYB, RPL10, PPIA, RPL35, RPS4X, MT-ND1, NMT1, RPL36, MT-ND5, VDAC1, ARL17B, CCSER1, LRRC37A3, CSMD1, RPL21, COX6C, COX4I1, MLLT11, BEX3, REEP5, THY1, PLCB1, RPLP2, MTCH1, KLC1, CCK, RPL41, ZNF804B, RPL27A, MDGA2, APLP1, TSPYL2, SKP1, TRIM9, RAN, RPS20, UBB, STXBP1, RPL18, GPX4, SEZ6L2, CALM3, LSAMP, PEBP1, NDRG4, UQCRB, DPP10, SUB1, SEPTIN3, RPS8, TMA7, UQCRH, RGS4, HSP90AB1, GNAS, RPL34, LDHA, RPSA, SELENOW, TUBA1B, SRP14, RPL3, SLC30A3, RPS24, TUBB2A, PJA2, UNC5D, TPI1, NDUFS5, RPS27A, PLD3, MT-CO2, CALM1, DSTN, SOD1, MLIP, TXNRD1, RHBDD2, UCHL1, NRG3, BMERB1, RPLP1, CNTNAP2, PDE4D, RPS25, CHN1, BEX2, DTNA, SEC62, SLC38A11, EEF1A1, COX7C, SERINC1, BEX1, STMN1, TUBA1A, CTNNB1, ADCY2, VWC2, ATP1B1, SCG3, NSG2, HLF, STMN4, FTL, RPL15, UBC, AGBL4, YWHAG, ZNF483, RTN4, APLP2, SYNGR1, PTCHD4, ARPP19, RPL19, CPNE4, DCC, MORF4L1, FRMPD4, NEFL, NKAIN2, PRNP, OTOGL, SYT11, LDB2, RIMS1, YWHAB, FAIM2, TAGLN3, HINT1, KCNQ5, RPL38, MAGI2, RPL32, NSF, YWHAH, CTNNA2, SPOCK2, DDX24, RAB6B, TNRC6A, ENO1, RPS3, CADM3, DYNLL1, DHFR, THRB, TMEM59L, RPL35A, HSPA8, PGM2L1, CRBN, PCDH9, KCNB2, TERF2IP, PCDH11X, HNRNPK, AP2M1, EID1, PGK1, CIRBP, FAU, FKBP8, BEX4, RPL37A, TCERG1L, PTMA, RAB3A, MT-CO3, TMSB10

Column: 401_2022_2497_MOESM6_ESM.xlsx-L4_NPFFR2_EN-Unnamed_0
Caption: Suppl. Table 5 Enrichment of region-specific GO terms in control astrocytes (XLSX 596 KB)
Genes (49): CCK, RPLP1, DDX24, ENO2, TMSB4X, FYRD1, CLU, KCNB2, YWHAH, CKB, BEX1, ARL17B, ARPP19, YWHAB, PKM, CCSER1, PGM2L1, FTH1, APLP2, ENC1, CALM1, ACTB, RAB6B, DYNLL1, TMSB10, CALM3, RPS15, NDRG4, BEX3, RAB11A, RPL32, SERINC1, SEZ6L2, ASIC2, NSF, GAPDH, SEC62, DDX5, FAIM2, RARB, ACTG1, TSPYL1, IDS, HSP90AA1, EIF1, RPL34, THY1, TXNRD1, STMN1

Column: 401_2022_2497_MOESM6_ESM.xlsx-L5_L6_FRMD6_EN-Unnamed_0
Caption: Suppl. Table 5 Enrichment of region-specific GO terms in control astrocytes (XLSX 596 KB)
Genes (390): SERF2, AKAP6, NDRG4, STMN3, ENO1, RPL13A, GDI1, ATP6V1E1, PCBP1, SYNPO2, KANSL1, ADGRB3, RPL27, STMN4, ZNF804B, SLC22A17, CDH9, SLC17A7, KHDRBS2, MAGI2, RGS7, SLC16A10, RGL1, EFHD2, ATXN1, PEBP1, PRKD1, RTL8C, PRSS23, LRFN5, NDUFA8, RPS7, YWHAH, BRK1, SLC47A1, CALM3, DCHS2, APOO, DYNLL1, CACNA1A, GPRIN3, KCNB2, ATP6AP2, SH3GLB2, TMEM130, MTCH1, APLP2, ACTG1, HIVEP2, RPL37, FRMPD4, RPL36, PRKCA, ATP6V0B, TAGLN3, CDC14B, TRAF3, NRXN3, RPL37A, KLC1, PNMA8A, RPS15, PDE8B, SELENOW, PSAP, SNRPN, HSP90AB1, ELOB, ZNF883, BEX4, RPLP2, IGFBP5, NAPA, RPL36AL, EIF5, GAB2, PHYHIP, CYFIP2, CD63, ZEB1, PTMA, GABRG3, IGF1R, RAD21, OTUB1, RNF24, STMN1, PPIA, PDE4B, SEZ6L2, AGBL1, TPI1, PFDN2, HSPA8, SH3BGRL3, RPS20, NSF, NELL1, TOMM7, BEX3, GAPDH, COX7A2, CBLN2, CTNNA2, CACNA2D3, CFL1, RPL19, TRERF1, LRMDA, MGST1, ATP6V0E2, ISCU, DMTF1, GULP1, UBB, SYT11, GABARAPL2, STARD13, CRIP2, ATRNL1, NNAT, FSTL4, SYN1, YWHAZ, GHITM, HCN1, RPS12, OLFM3, BEX2, ATP5MK, ZNF385B, NRG3, GRM3, EDF1, RPS16, ATP1B1, BCAP31, NR3C1, MT-CO1, RPS28, CHRM3, FHL1, COX4I1, KIF1A, TUBA1A, ACTB, HSPA5, HS6ST3, HIVEP1, TMA7, COX6C, RPS25, RPL15, CHCHD2, YWHAB, IDS, NCDN, COX6B1, FKBP8, SLC30A3, ATP5F1E, ATP6V1F, ARPP19, PPP2R1A, RPL23A, AGBL4, HNRNPR, TXNRD1, DHFR, TPT1, UCHL1, CCSER1, TMEM131L, OXR1, MT-ND1, RPL8, SPRYD3, MAPK3, THSD7B, ATP5MJ, PINK1, SLC35F1, TMEM59L, MECOM, YJU2, PEG10, BICC1, EFNA5, NFE2L1, LY6E, B4GAT1, B2M, GABRB1, FAU, RIMS2, JMJD1C, RPL7, GNAS, LDB2, SET, RPS14, RPS24, PDE4D, RFTN1, NDUFB1, RASAL2, LUZP2, CLU, NTRK2, ATP6V0D1, H3-3B, HSP90AA1, RPL3, COX5B, MT-ND5, SEC62, ATP6AP1, BEX1, VDAC3, NLRP1, PEX5L, NDST3, MLF2, SNN, CTSB, MT-ND4L, CALM1, SERINC1, RPL28, PTPN14, PGRMC1, ANKS1B, BTNL9, RABAC1, LRRC37A3, RPS23, RHBDD2, HECW1, DRC2, TUBB2A, NDUFS5, SLC39A11, EPB41L2, CORO2B, MT-ND4, PKM, MYL6, SV2B, SEMA5A, TERF2IP, TMSB10, PGAM1, RAB3A, CDH12, HTR2C, MAP1A, RACK1, ESRRG, HPCA, RPL10, POU6F2, FGF14, NAPB, ARL17B, CDC50A, RPL11, TUBB4B, HDAC9, UQCRB, SRP14, MT-ND2, R3HDM1, SCG5, TUBB4A, MT-ND3, RPS8, CIRBP, NUDC, USP11, DTNA, THRA, CADM3, BDP1, NPTXR, UBC, THRB, SLC25A6, ENO2, RPS9, TSPAN7, R3HDM2, RPL38, TGOLN2, LDHA, RARB, YWHAG, CAPNS1, TCF12, DYNLRB1, RAB6B, ANKRD36, BMPER, MT-CO3, RPLP1, SV2A, NAA38, VDAC1, DSCAM, EIF1, EID1, GPX4, RAB11FIP3, SEC14L5, SUB1, DDX24, GPR162, IL1RAPL1, RPL29, RPL27A, CACNB4, FTL, NACA, ATP5F1B, SARAF, HINT1, SKP1, SERINC3, SAMD12, RPL31, NSG2, GNG3, ATP6V1D, CNTNAP4, CDC40, RPL32, PLEKHA7, MAGI1, BSG, CACNG2, BAIAP2L1, TMSB4X, PPM1L, KHDRBS3, ADCY9, SCOC, MAPRE3, RPS3, UQCR10, MT-CO2, MT-CYB, ATP5IF1, RPS27A, COL26A1, PFDN5, TMEM233, EIF1B, PLD3, COPS9, NPM1, RPL41, PEA15, SCG2, LRRTM3, AP2M1, TSPYL1, CTNND2, ARF1, RAB11A, COXFA4, RPS11, ASAP2, UBA52, WBP2, FAIM2, RGS6, RAN, RPL23, ASAH1, ATP6V1B2, KCNQ5, RPL18, SLC7A14, ATP5MC3, COX7C, PIANP, DUSP3, ABCA6, MT-ATP6, UBA1, APLP1

Column: 401_2022_2497_MOESM6_ESM.xlsx-L5_L6_HTR2C_EN-Unnamed_0
Caption: Suppl. Table 5 Enrichment of region-specific GO terms in control astrocytes (XLSX 596 KB)
Genes (43): PNMA2, NDRG4, CALM1, SYP, TMSB4X, HSP90AB1, GNAS, DKK3, PREPL, PGM2L1, CPE, ARL17B, UCHL1, ENO2, ATP1B1, MT-ND4, SEC62, MAP1B, CALM3, PCP4, SCN3B, HSP90AA1, GDI1, MT-ATP6, MT-CO3, RTN4, PKM, PEBP1, STMN1, TUBA1B, SARAF, MT-CYB, SERINC1, STMN2, MT-ND3, IDS, MT-CO2, FAIM2, CLU, MT-ND2, SV2A, GAPDH, YWHAB

Column: 401_2022_2497_MOESM6_ESM.xlsx-L5_L6_NTNG2_EN-Unnamed_0
Caption: Suppl. Table 5 Enrichment of region-specific GO terms in control astrocytes (XLSX 596 KB)
Genes (112): ARPP19, PKM, ARL17B, TPT1, RPS27, STMN1, PHYHIP, CALM1, ACSL3, ENO2, RPL15, YWHAH, CADM3, OLFM1, RPL28, SNTB1, KANSL1, BACH2, DCHS2, PNMA2, SEC62, RPL34, TSPAN7, MT-CYB, ATP6V1H, COXFA4, IDS, MT-ND1, APLP2, PLD5, RPS4X, TSPYL1, BEX3, SYT4, RPS19, CREG2, TUBA1B, MT-ND5, MORF4L2, CA10, TUBA1A, ACTB, SYT11, HSP90AB1, MTCH1, RPLP1, RPS15, NDRG4, FTH1, ATP1B1, THY1, RORA, PSAP, BEX1, YWHAB, RPL6, APOO, DYNLL1, RPS14, MCTP2, RPL19, TMSB4X, PRNP, APLP1, DDX5, NSF, FTL, SELENOW, PEBP1, HS3ST4, DDX24, OPCML, MAGI1, RPL32, MT-CO2, SNTG1, STMN2, MT-ATP6, SLC17A7, CLTC, MT-ND4, GAPDH, SOD1, RPL7, PLPPR4, SHC3, EIF4A2, R3HDM2, CALM3, HSP90AA1, PPIA, LDB2, ACTG1, RPL11, TMEM59L, DRC2, COX4I1, MT-CO3, MT-ND3, TMSB10, SLC35F3, SLC22A17, MT-ND2, SERINC1, KIF1A, RPL35A, RPL38, HINT1, CAMK2N1, MORF4L1, CLU, UCHL1

Column: 401_2022_2497_MOESM6_ESM.xlsx-L5_L6_SEMA3E_EN-Unnamed_0
Caption: Suppl. Table 5 Enrichment of region-specific GO terms in control astrocytes (XLSX 596 KB)
Genes (371): EIF5, MAP1A, TCP1, RPS15, IDS, NDUFA1, KCNQ5, TBCK, ACTG1, KCNAB1, ITM2C, SPHKAP, KLC1, SYT4, CEND1, SYT5, SLC25A22, TOMM20, ATP6V1E1, PGM2L1, ARMCX3, WBP2, RTL8C, TPT1, PNMA2, EID1, MT-ND5, SERPINE2, CAMK2N1, NLRP1, R3HDM2, PIANP, NDRG4, SEZ6L2, CHCHD2, RSPO2, TMEFF2, RABAC1, COX5B, ARPP19, BAIAP3, RPL29, KHDRBS3, PREPL, HINT1, YWHAG, NAA38, SLITRK1, GOLGA4, MAP1B, SPRYD3, TPI1, THY1, OTUB1, FGF14, TUBA1A, GABARAPL1, USP5, RAB6B, RPLP2, HTR4, MTUS2, EDF1, PGRMC1, SLC41A2, NUDT3, ARHGDIA, EIF4G2, SCN3B, SELENOW, TUBA4A, TCF4, HLA-C, UBQLN2, ANKRD36C, CCK, GNG3, USP11, ADCYAP1R1, PEBP1, NAPA, TAFA1, CPLX3, CCSER1, ANTXR1, UQCR10, ST8SIA1, MT-ATP6, ATP6V1B2, TSPYL1, PRNP, RPL28, DYNLRB1, DDX5, YWHAB, LMO3, NBL1, AP2M1, HSPA8, KCND2, ABCA10, PINK1, PPP1R16B, SORBS2, REEP5, ATP5MJ, CLEC2L, FARS2, TPRG1L, LRRTM2, DHFR, MGAT4C, SULT4A1, COXFA4, SET, SPAG16, MTURN, SERINC1, CALM1, ATP1B1, NSF, ACTR1A, YWHAZ, USP22, DDB1, TMA7, SYT11, ATP5F1B, MAGI1, TMEM233, BSG, COL11A1, GPRASP2, OOEP, PLK2, BMPER, SPECC1, ATP6V1F, RPS20, BLCAP, SYN1, ITGA8, GPC5, STOX2, KIF1A, RTN4, SOX5, DPYSL2, NDN, CAMK1D, CLIP3, PSAP, PHYHIP, AGPAT1, ENO1, TTLL11, RPS19, CLU, MT-CO3, LDB2, BEX4, RHBDD2, KANSL1, FAIM2, GNAI2, NKAIN3, COX7C, ATP5IF1, ATP5MC3, MT-CO2, TAGLN3, BEX1, SNN, CDKN2D, ARF1, PDE4D, SARAF, FMN1, GMFB, TUBA1B, RNF11, STMN3, MORF4L2, NCDN, RYR2, SYT17, GNAS, FAU, NCK2, EPHA5, STMN1, RPL41, ACTB, SLC17A7, COX6B1, RPLP1, ATP6V0D1, MT-ND1, NDFIP1, TMEM59L, MTPN, RAB3B, GPX4, PEG10, CYFIP2, EPB41L4A, HSP90AA1, RPL10A, DGKB, NRGN, CAMKV, MRFAP1, SUB1, CCN2, GLCCI1, VDAC3, ASIC2, CADM3, TMSB10, NRSN2, CIRBP, CHRM2, DCC, ELOB, PRDX1, UCHL1, MAPK8IP2, YWHAH, UBA1, B4GAT1, RPL10, DTNA, MTCH1, ATRNL1, NPAS3, PTPN9, YJU2, GABRA5, AP2S1, FTH1, NIPAL2, NDUFS2, GABBR1, LDHA, MT-CYB, DYNLL2, KCNIP4, TMEM65, ATP6V0E2, PTMA, H3-3B, SYT13, ANKRD18A, MGST1, TMEM151A, COBL, HSP90AB1, TUBB4B, COX4I1, TMEM158, ZNF385B, PLD3, PSMA4, MT-ND4L, CALM3, LRRTM3, RETREG2, RPS6, PEX5L, UBC, PIP4K2B, CKB, ENO2, PRKAR1A, TERF2IP, DDX24, RPS14, HLA-A, LSAMP, EIF1, RPL13A, SCOC, MT-CO1, NAPB, RPL27A, CHGA, ZNF98, CFL1, EFNA5, APLP2, ATP6AP2, PLCXD2, WARS1, SLC22A17, TCEAL7, IGFBP5, PNMA8A, GDI1, MARCKS, ARHGDIG, FKBP8, MT3, ATP6AP1, RPS16, PLCB1, PPP2R1A, CPNE8, CNKSR3, B2M, RPL32, BEX3, NNAT, PGAM1, ATF4, LRRC37A3, OLFM3, DKK3, BEX2, FTL, SIPA1L1, GHITM, SCG3, SCG5, TUBB, PKM, CUX1, DYNLL1, SLC25A6, WDR82, NRP1, TMSB4X, ATP6V0B, HCN1, HPCA, CFAP299, TXNRD1, RAP1GAP, TSPAN7, RAC1, LRFN5, SLC25A4, RPS28, CSMD3, ANKS1B, ARL17B, TCEAL2, TRPM3, MAPK1, TUBB4A, PTPRN, B3GAT2, NDUFS5, TOLLIP, THSD7B, COL26A1, GOT1, RPL15, SV2A, FLOT1, RPL18, TUBB2A, PRB2, NSG2, CD81, BRK1, B3GALT2, GAPDH, PLCL1, PEA15, HPCAL1, RAB3A

Column: 401_2022_2497_MOESM6_ESM.xlsx-MG-Unnamed_0
Caption: Suppl. Table 5 Enrichment of region-specific GO terms in control astrocytes (XLSX 596 KB)
Genes (82): SLC9A9, RPS4X, NDRG4, PLD3, ATG7, DHFR, TIMM23B, RPS9, RPL30, COX7C, RASSF8, SAT1, HLA-DRB5, UCHL1, ITPR2, TXNRD1, TMSB10, PEBP1, RPL37, CKB, HLA-DPA1, MT-CO2, CLU, ASAH1, MSR1, RPL41, RPL18, HLA-DRA, TUBA1A, HLA-DRB1, PPARG, OXR1, CPM, IQGAP2, LHFPL2, HLA-B, PPIA, NUPR1, RPS27A, RPL14, MT-ND4, MYO1E, GAPDH, RPL10, TMSB4X, UBE2E2, IDS, RPL15, MT-ND2, NRGN, MT-ND3, TANC1, DMXL2, BAIAP2L1, FAU, HLA-A, SPARCL1, EIF1, UBA52, UBB, SLC17A7, RPL11, RPL7, ACTG1, APOC1, MT-ND1, RPS14, RPL27, MT-CYB, DYNLL1, PTPRG, TPT1, HLA-DQB1, RPL38, SNAP25, HLA-DPB1, ZSWIM6, PFDN5, RPL28, RPL32, GPNMB, RPL35A

Column: 401_2022_2497_MOESM6_ESM.xlsx-MYO5B_IN-Unnamed_0
Caption: Suppl. Table 5 Enrichment of region-specific GO terms in control astrocytes (XLSX 596 KB)
Genes (560): FTL, CEND1, ATP1A1, COX4I1, GNG3, HSP90AB1, NCDN, OSBPL10, CALN1, NDUFA8, ATP6V0E2, NDRG4, ARL4C, SCG2, SULT4A1, GPC5, DSTN, PRDX1, TAX1BP1, MT-CO3, DKK3, ERLEC1, PHACTR2, B4GAT1, MGST3, LIMK1, BDP1, RPL35, SCG5, GABARAPL2, SCRN1, CYFIP2, GABARAPL1, UBB, DHFR, CRBN, RPS25, UBE2V2, LDHA, CRHBP, SLC35F1, APBB1, CELF4, DYNLL2, PNMA8A, LHX6, FMNL2, CNTN5, PLCL1, YWHAE, STMN3, USP11, BEX1, TMA7, CCSER1, APLP2, FAU, ZFAND5, EIF1AX, HSPA8, UQCRB, CNTN4, UBC, NRXN3, RPL23A, CBX3, RPL28, TUBB4A, ATP5F1A, EEF1A1, SEPTIN7, TXNRD1, FRMD4B, TGOLN2, ATP6V0A1, SARAF, CNTN6, CREG2, PYGB, PNMA3, SYNGR1, SLC9A6, HSP90AA1, ITM2C, PGAM1, TCEAL7, IL1RAPL1, COX6B1, KCNAB1, GHITM, SPARCL1, ANGPT1, PCYOX1, EID1, PRPSAP1, RPL7A, RETREG2, LRRC37A3, CALM1, PRKAR1A, UCHL1, KAZN, EIF4A2, RPL21, ST13, ATP5MG, SPHKAP, SNRPN, SYNGR3, ASTN2, ADGRB3, CDIP1, USP22, SPOCK2, GRIA4, PAFAH1B2, LRFN5, INA, ATP5MK, YWHAG, CNTLN, FEM1B, PREPL, RPS15, RAB3A, MAST4, SYT4, STMN2, SDCCAG8, LRRTM3, DPP10, RPS6KA2, SEZ6L2, APOO, CAMLG, R3HDM2, GNAS, EIF4G2, FGF9, ATP6AP1, UNC13C, TAGLN3, PTMA, ACTB, PURB, RPS19, TUBA1A, CHGA, SYN3, SEC62, CNOT7, SERINC3, IL6ST, CHSY3, DENND2A, MAPK8, ATN1, RPS20, GABRA1, ZNF483, YPEL5, TIMM23B, FHL1, EPB41, TIMP2, NHS, MORF4L2, BTBD9, FGF12, TSPYL1, CDC50A, VDAC3, MRFAP1, CX3CL1, OPCML, B2M, SEPTIN3, RAB6B, ROBO2, HSPH1, RHBDD2, MAGI2, SAMD12, TLE5, HSP90B1, ATP6V1F, GAD1, TERF2IP, NLRP1, FAM217B, COXFA4, RPS8, LRRTM2, PPARG, CBX6, RPL15, PRKCE, GPX4, NFE2L1, ATP6V1G1, PHACTR1, SKP1, MTCH1, SETBP1, ATP5MC1, ATP5IF1, PTGR1, APLP1, COL19A1, YWHAZ, PLEKHB2, GHR, RAN, AARS1, TUBA1B, SV2A, CYCS, KIAA1217, KRAS, DTNA, SLC25A4, RPS4X, SNAP25, PURA, EFNA5, FTH1, BEX4, NSF, COX10, INPP5F, LDB2, CNTNAP5, APBB2, H3-3B, OLFM1, AHCYL1, TUBB2A, SLC44A5, NRG3, NQO2, RPL10, ATP5F1B, RPL5, RPS23, ATP6V0B, SERINC1, SELENOW, CTSB, ABCA6, STX1B, RPL3, TPI1, PNMA2, TRIM23, TM2D3, SCN9A, MLLT11, CTNND2, ATP1B1, NEFL, LRRC4C, JMJD1C, ADAR, DDX5, SLC38A2, NAPB, MCC, BLCAP, ATP6AP2, SUB1, LSAMP, RPLP2, MAP1B, RPL41, TENM2, REEP5, CRADD, ATXN7L3B, IDS, TSPYL2, MT-ND4L, LRP1B, ATP5PB, COX5B, OAT, GAPDH, RPL37A, SLITRK4, RTL8C, RPS29, MYRIP, SGK1, CIRBP, RALYL, ATP5PF, KAT6B, AMD1, THY1, ATP5MC3, SYT11, TMEM47, LRCH1, ATP6V1E1, FAIM2, LDLRAD4, RPL18, RPL13A, STMN1, FGD4, PGM2L1, NDFIP1, RPL27A, BEX2, SND1, NSG1, CDC42, AKAP11, SLC39A10, RAC1, SNCG, SDK1, TSPYL4, NAP1L3, TOMM70, CBX5, GPHN, CLIP3, PLEKHA7, NALF1, HNRNPK, MLF2, UBE2QL1, PEBP1, MTURN, KCND2, ATP6V1D, KIF1A, DGKB, RGS4, VWC2, NACA, CAMK2N1, HS6ST3, WBP2, NAP1L5, RAD21, NDUFB1, TOMM20, UQCRH, RPS14, DIRAS1, PTPRK, PATJ, COX6C, ELOB, SET, GABBR1, TMEM59L, RPL36, PEA15, SYN1, WWOX, SCG3, CDK5R1, ENO2, AASDHPPT, FKBP8, BEX3, CLSTN1, ASXL3, MTPN, DLGAP1, RPL14, YPEL3, SOX6, HINT3, ANKRD18A, CACNA1C, ARHGEF4, ZNF804A, ISCU, YWHAH, RPL34, PPM1K, GAP43, SNCA, TCEAL2, IPO5, TSPAN7, SLC6A17, UQCR10, G3BP2, NSG2, GTF2IRD1, ARL6IP5, CCNI, SLC22A17, AP2M1, PRKCA, RPL19, RPS3, CKB, CACNG2, TUBB, RPL35A, MICAL3, LDHB, DLC1, CSMD1, LRRTM4, YWHAB, MARCHF6, TMEM108, RPL32, FHOD3, SNU13, RPSA, QDPR, CCT2, TAC1, MRPS21, ENO1, PSAP, FGF14, KCNH7, MOAP1, ATP1B2, OS9, EPHB6, NDUFS5, PFDN2, UQCRC1, DYNLRB1, BAIAP2L1, STMN4, CHGB, CDH12, DRC8, CITED2, PGRMC1, SLC25A3, CEP290, CNNM2, SOD1, CALM3, DDX18, RGS7, PPA1, RHEB, RNF187, RPLP1, RPL11, PKM, RPL31, SLC25A6, ATP5F1E, HTR4, TIPRL, GABRG1, PTPRN, HINT1, SPECC1, ANOS1, MDH1, PLA2R1, CLU, KANSL1, ATP6V1B2, CDH18, RPL38, ERBB4, GOT1, RPL23, PPIA, TRHDE, PCDH9, UBA1, GPR22, COX7A2, VPS35, RPS16, EEF2, CDK8, ACTG1, RPL6, NLGN1, NFKB1, ATP6V0D1, ITM2B, PPP2R1A, EIF1, SYP, VDAC1, KLC1, GULP1, GDI1, RPS6, BASP1, THSD7A, ESRRG, DDX24, ARF1, CFL1, MAP4, EIF1B, PRPF19, RNPS1, PITHD1, RORA, SCN3B, RPS27A, RPS24, TMTC2, MAGI1, CANX, SGCZ, ATP5MJ, BSG, ACTR10, TPT1, SLC35F4, MDGA2, MORF4L1, TMSB10, NUDT3, RBFOX1, CAMK2B, RAB14, EPHA6, DNAJA1, GNB1, DYNLL1, ARL17B, MYO16, ATP2A2, RUNDC3A, TMSB4X, PJA2, ATRNL1, MAP1A, SRP14, PLD3, STXBP1, ARL8A, FMN1, PRNP, RTN4, COX7C, PCSK1N, GAS7, HCN1, RPS6KC1, TMBIM6, SPAG16, NDUFA5, MITF, CADM3, CHCHD2, P4HTM, NDUFS2

Column: 401_2022_2497_MOESM6_ESM.xlsx-NPNT_IN-Unnamed_0
Caption: Suppl. Table 5 Enrichment of region-specific GO terms in control astrocytes (XLSX 596 KB)
Genes (30): HSP90AB1, SLC6A1, ENO2, CLU, GAPDH, PCDH9, UCHL1, NUCKS1, PEBP1, SCG2, ACTB, SERINC1, PKM, SPARCL1, ATP1B1, IDS, TMSB4X, SEC62, GRID2, PTMA, FAIM2, RTN4, MT-CO3, NSF, CALM1, GAD1, GNAS, NDRG4, HSP90AA1, CALM3

Column: 401_2022_2497_MOESM6_ESM.xlsx-OL_A-Unnamed_0
Caption: Suppl. Table 5 Enrichment of region-specific GO terms in control astrocytes (XLSX 596 KB)
Genes (78): MT-ND3, PPIA, MT-ATP6, RPS25, MT-ND4, RPL15, B2M, TUBA1B, PTPN13, ATP5F1E, HSP90AB1, ACTB, RPS23, TIMM23B, PSAP, FTL, MT-ND2, PEBP1, SELENOW, RPL19, TUBA1A, SEC62, TXNRD1, RPS9, SNAP25, CLU, CALM1, RPL36, GAPDH, CFL1, SPARCL1, RPS15, EIF1, TMSB10, ARPP19, FAIM2, H3-3B, GLUL, CD9, DYNLL1, KLK6, RPL32, MT-CO2, TMSB4X, UBB, RPL28, ANKRD18A, TPT1, MT-ND1, CNTNAP2, ACTG1, LRRC37A3, RPLP2, MT-ND5, MT-CO3, FTH1, YWHAE, UBC, RPS19, SH3TC2, SOD1, RPL38, PREPL, STMN1, RPS20, MT-CYB, RPLP1, PTMA, CRYAB, HMGCS1, SARAF, GNAS, RPL10, GDI1, YWHAZ, RPL41, HSPA4, APOD

Column: 401_2022_2497_MOESM6_ESM.xlsx-OL_C-Unnamed_0
Caption: Suppl. Table 5 Enrichment of region-specific GO terms in control astrocytes (XLSX 596 KB)
Genes (399): PGAM1, YWHAE, RPS27A, PRDX5, ARF1, MAP1B, ENO1, RPL5, RPS11, HSP90AB1, SEC62, GHITM, COX6B1, MGST3, MT-ND5, RTL8C, WBP2, RPS19, CAMK2D, CLTC, STMN2, STPG2, COX6C, TJP1, B2M, PSAP, GNAS, LMO4, ATG4C, GUK1, RPS2, PCDH10, MSMO1, NUCKS1, ARGLU1, DNAJA1, MT-ND1, BEX1, RPL21, HSPB1, FAIM2, YWHAZ, SRP14, COX4I1, NDRG4, BHLHE40, CLU, ATP5MJ, TRAPPC10, RPLP2, CHRM5, RPS24, TUBB4A, ATP6AP2, TUBB2A, RRAS2, MTURN, SGMS1, ZNF536, MAMDC2, HINT1, ATOX1, PCSK1N, PTPRG, ELOB, HMGCS1, SPARC, MORF4L2, FHIT, RPL8, STMN1, EID1, RPS15, SEMA6D, ARL6IP5, TMSB10, RPL27, BSG, COXFA4, DYNLRB1, ST18, IDI1, DOCK9, BPTF, RPL4, PLEKHA7, SPTAN1, RPS14, RPL23, FAU, RPL41, PRDX1, RPS27, ANKAR, RPL29, YWHAH, SCOC, ATP5MG, RPS8, TPT1, CPE, C10orf90, UCHL1, RPL37A, ATP5MK, DDX24, RPS6, PDE1C, RPS4X, MT-ND4, NMT1, SELENOW, EIF4A2, SARAF, PGK1, DSTN, SV2A, MT-ND2, ZFHX4, APLP2, COX7C, NSG2, SNAP25, EDF1, RPS9, TMEM258, MLLT3, CD63, BEX3, SPOCK3, ENC1, RPL28, GRM8, RPL19, NRGN, PHACTR1, SLC22A17, RPL36AL, CHN1, FAR2, MT-CYB, PJA2, EIF4G2, MYL6, EIF1AX, RPL35A, HECW2, COX7A2, RPL37, TXNRD1, RAB6B, APOD, PCBP1, CDK6, CDK5RAP2, CCK, HERC2, OLFM1, LUC7L3, PFDN5, RPS23, UBB, TUBA1B, OOEP, RPS28, RPL36, MT-CO2, FIS1, RPL6, CNTN1, KIFAP3, CRYAB, PEG10, ELMO1, TUBB, ATP5IF1, RPS3, PTPDC1, SLC17A7, EEF1A1, CHCHD2, DKK3, HLA-A, TNR, BEX2, BAIAP2L1, GABARAPL2, BASP1, MRFAP1, RPL34, SERF2, GAPDH, RPL11, CD9, MT-CO1, GPX4, TMEM165, MT-ND3, PLCL1, MT-ATP6, CD81, DAZAP2, FLOT1, PPP2CB, TMA7, ATP6V1E1, THY1, ST13, SOD1, FRY, RAD21, RPS20, LRRC37A3, SH3TC2, ATP5PF, SGCZ, RPL14, KANSL1, MAP1A, RPS5, AGAP1, HLA-B, HSPA8, MT-CO3, RPS25, CANX, MT-ND4L, IDS, PREPL, CKB, NAV1, EEF2, PGRMC1, PRPF38B, NSF, SYN2, ATP6V1D, RPS15A, SLC5A11, RPS13, ARPP19, RAPH1, MAG, NSD1, EIF1, FTH1, YWHAB, TPI1, COL16A1, RPL7A, GOLM2, ZFAND5, NDUFS5, SQSTM1, TCF12, TIMM23B, BDP1, HEPN1, VPS35, NEFL, CFL1, UQCR10, NACA, UBC, USP31, RPL18, CDC42, RPL23A, DBI, CNTNAP2, RPLP1, TIMP2, PHYHIP, PBX3, CALM3, APOO, UQCRB, RPL3, ZSWIM5, SCN3B, C11orf58, UQCRH, CTNNA3, TMEM59L, TCF25, TSPAN7, BEX4, SEZ6L2, FTL, MECOM, SYN1, RANBP17, RPL10, FKBP8, HNRNPL, GSTP1, NCKAP1, SNX3, LDHB, RPL7, CD47, SIRT2, CNKSR3, CYRIB, SLC25A27, S100A6, SUB1, ANKRD26, DHFR, SERINC1, RPS12, ATP6V1B2, PTMA, YWHAG, KIF13B, PPP1R21, RPL31, RPS7, DNM1, ACTB, RPL15, SLC25A3, PKM, TSGA10, COL19A1, TOMM7, RPL27A, RPS16, MORF4L1, TSPYL1, GDAP1, NDFIP1, ACTG1, NDUFB7, RPL32, ARHGAP24, TSC22D1, EHMT1, GAP43, COX5B, PPIA, EPB41L4A, HNRNPK, PSMA7, ARMC9, BAALC, CDK8, YPEL3, SKP1, ATP6V0B, STXBP1, MT2A, LUZP2, SPATA6, PSMB1, ACTR2, SH3BP5, TMSB4X, RPL38, UBA52, RAB11A, H3-3B, GFAP, CALM1, USP11, RAC1, WDFY2, RPL30, TUBA1A, ATP5F1E, RPSA, AP2M1, RPL10A, ENO2, NPTXR, ZSWIM6, PEBP1, CCDC200, TMPRSS5, APOE, HLA-C, RPL35, SPARCL1, CAMK2B, DYNLL1, NASP, RPL13A, PEA15, GDI1, RPS18, BTF3, ATP5MC2, OSTF1, SBDS, TMTC2, OTUD7B, MTCH1, MLF2, VSNL1

Column: 401_2022_2497_MOESM6_ESM.xlsx-OL_Stress-Unnamed_0
Caption: Suppl. Table 5 Enrichment of region-specific GO terms in control astrocytes (XLSX 596 KB)
Genes (41): TUBA1B, GNAS, PKM, MT-ND1, MT-ND2, UBC, MT-CO2, ACTB, MT-ND4, RPL10, GAPDH, CNTN1, PTMA, MT-CO3, B2M, CLU, CNTNAP2, COX5B, MT-ATP6, TMSB10, MT-CO1, RPL19, SGCZ, FRY, NRGN, STMN1, FHIT, UCHL1, DYNLL1, EIF1, MT-CYB, SNAP25, RPL13A, PHACTR1, RPLP2, PPIA, RPS15, CHN1, TMSB4X, RPL41, MT-ND4L

Column: 401_2022_2497_MOESM6_ESM.xlsx-OPC-Unnamed_0
Caption: Suppl. Table 5 Enrichment of region-specific GO terms in control astrocytes (XLSX 596 KB)
Genes (175): CAMK2D, HLA-B, RPS27A, MORF4L2, DBI, ENOX2, ADARB2, PELI2, RPL36, LRRC37A3, NRGN, COX4I1, PIK3R1, TSPAN7, ITM2C, MAP1B, RPS8, CHN1, HSP90AB1, MAK, MITF, SEC62, CMYA5, PKM, RPL32, RPL30, ADAMTS17, MYO5A, DOCK5, RPS11, DSCAM, UCHL1, RPS6, CALM3, HSPH1, RPS14, MT-ND5, CD81, CLU, RPL35, RAB11A, MT-ND3, MT-CO2, KCNIP4, RPL31, RPL11, B2M, MT-ND2, FAU, KANSL1, NDFIP1, TUBB4A, APLP1, PLD3, SDC3, PLEKHA7, PTMA, SYP, FTH1, HSP90AA1, CSMD1, APOO, KLHL1, RPLP1, DIAPH2, CCK, SV2A, YWHAZ, IDS, PGRMC1, WLS, RPS19, TUBB2A, GAPDH, MORF4L1, BEX3, APLP2, CCDC200, MT-CYB, GNAS, RPL23A, PRNP, FTL, RGS6, TMSB10, THY1, ZSWIM6, ACTB, TUBA1B, SPARCL1, GALR1, UBC, SLC17A7, PDZRN4, NSF, ARL17B, RPL7, SPTAN1, COXFA4, ACTG1, EEF1A1, RPL41, PSAP, RPS25, PPIA, RPL10, HIP1, RPS27, MDGA2, MT2A, ADGRL3, RPL13A, CADPS, PREPL, ARPP19, UBB, RPL19, RPL35A, SNAP25, TXNRD1, UQCRB, S100B, CD63, ATP1B1, HLA-A, TUBA1A, CANX, TPT1, ENC1, LDHB, RPS24, YWHAE, FAIM2, SERINC1, H3-3B, CFL1, MT-CO3, YWHAB, PEX5L, RPL15, RPL28, APP, SELENOW, DMD, RPS9, PMP2, RGS7, CALM1, PABPC1, EIF1, RPS20, DKK3, MT-ND4, TMSB4X, OLFM1, RPL37A, NDRG4, BASP1, PEBP1, SLC22A17, BEX1, MT-ATP6, FHIT, YWHAG, GDI1, RPL34, RPLP2, RPS23, SARAF, STAT1, DYNLL1, MT-ND1, RPS15, RPL27A, RPL18
